Paper: PMC4931446 (part 3 of 3)
Source: Rummagene, which extracts columns of genes from supplementary tables. Genes are given as human symbols even where the study used another organism, and not in the table's order.

Column: srep29046-s8.xls-GSEA2165Genes-Unnamed_1
Caption: Supplementary Table S7
Genes (1902): EIF4A3, PDZD4, EIF5A2, SLC44A2, RBM41, ST3GAL6, CIRBP, CHD1, CD200, SRGAP2, NIN, ESF1, ADGRD1, ACER3, POU3F1, SORT1, PCED1B, ENSA, SYT11, RASSF6, ZUP1, CEP152, MYH6, DBH, OR1F1, SCNN1A, TMC6, GAL3ST4, SAMSN1, ITK, VOPP1, KANSL1L, LAMA4, OR10P1, IL2RG, ANKRD34C, KBTBD4, HDAC9, COL4A2, NHERF1, MS4A1, STUB1, ITPKB, LRWD1, C17orf78, FADS1, BCDIN3D, SPOCK1, OR4D10, GADL1, PGK1, PIAS1, TMEM156, NOD2, GRIN2D, SCARF2, EIF4A1, TXNIP, SERPINA2, KIR3DL1, TCERG1, IFT74, ADGRG4, HOOK3, MACROH2A1, RNASEH2C, SDCBP, SLC7A4, SLC39A11, SPON2, AKAP5, LAX1, SLC25A4, CD6, CEACAM19, AVP, HOOK2, SCN4A, ADIPOQ, COL11A1, MAP4K3, SIRT3, ADGRB3, LIG4, LCN6, SRP72, ZCCHC18, CEMIP, XKR8, FAM117A, TCL1A, LARGE1, HTATIP2, SACK1E, TMEM184C, SHISAL2A, CYP4Z1, DMRT1, ANKRD26, ARHGEF9, H4C3, TAS2R14, GZMH, MAF, FHIT, CALR3, STT3A, OR56A4, TIGIT, CHCT1, SLC35G3, ZAP70, CIB1, TREML2, ACTL10, SKIL, SERP1, DEPP1, CACNG2, H2AC8, CHD3, ZNF10, NAIP, NXN, GABPB1, HOXC6, METTL21A, NGRN, PRF1, PDE8B, FCRL6, BLK, SH2D2A, AIRE, BARX2, CD19, NPSR1, TUBB3, CA11, TPO, RASAL3, MYOC, IQCF1, TMEM176B, HSPA14, LGR6, SEMA4C, SLCO4A1, PKN1, KERA, DBP, KRT71, ELK1, CDKN2B, CDRT15, ZNF157, TMEM165, MCTP1, NKAIN3, DCBLD1, TNK1, DDX43, MYOF, RP2, DDC, FOXO1, APEX2, RAB5IF, LARGE2, GPX4, NDUFAF2, SORCS1, ATP1B2, GDF2, MAGEC1, ROCK2, CFAP92, SBK1, ZNF18, DEFB105A, KCNJ1, SREK1, PLPP5, DIAPH2, CHL1, SAMD3, HCRTR1, TRMT112, TYRO3, MAP6, HRH2, PHKG1, DAXX, CEP83, SLC38A6, PELO, SLC2A5, PKD2, RP1L1, WARS2, ZFY, WHAMM, IGFBP1, ADGRG1, IFITM1, SLC17A1, IRAG1, SLN, IGFBP4, SPRTN, EWSR1, DCXR, TCAF2, FCRL3, TYMS, PPP6C, PAX9, CEL, INPP1, CNR2, CA6, FGFR4, APH1A, FAM216B, PDZK1, CLXN, ZXDA, ASB2, ATP6V0A1, IL16, FBXL20, HCCS, VAMP3, NPDC1, SLFN11, DDX21, TMEM106C, ZDHHC17, PFN2, MUC17, MICU1, CYP11B1, TRAPPC4, DTX3, QTRT2, PARP16, IFNGR1, HMGXB4, SPTSSB, GREM1, MTMR6, DNASE1L3, LCN10, BMAL2, RRH, TANGO2, LYPD2, TOMM40L, TBCC, UROC1, GPR85, DUSP10, CYP2E1, PLA2G1B, U2AF1, FGL2, ARHGEF5, DTWD1, APPL2, KLKB1, PRPS1, ERBB2, TRIO, SRFBP1, SETD6, CCL28, PRG2, BCL11A, ZNF140, ADAM9, PATE2, PRSS23, FAM110A, CEACAM1, SLC30A8, HILPDA, LCN2, CLIP1, CYGB, DOCK4, SNX16, SH3GLB2, NEU2, DDIT4L, HIRA, GARRE1, FEZ2, ZNF211, KYAT1, PANX3, EPHX2, ZNF326, SLC36A4, KRTAP20-2, RAB39B, TCF7, TMPRSS7, ZNF225, COMMD10, KRT16, ADORA2A, PYGO2, EIF3J, GRAMD2B, ARL5B, CTBP1, TMED5, GRK1, SKP1, FCGR2B, RAD23B, TNFRSF18, SPHK2, EPB41L2, FAM53B, CNNM2, TBX6, CPNE8, DTYMK, DIO3, OSGEPL1, DHX37, CARHSP1, TMEM33, DCAF4, ACD, AP3B1, JAK1, BORCS6, CHD9, SKAP1, KCNAB3, DIABLO, LRP11, COP1, MSH4, DOK5, TLCD1, MAP3K10, GDF15, MEGF6, ANKRD42, GPN2, RPUSD3, SLC52A3, CFAP97, DNAJC2, NFATC2, LACC1, CFAP46, ABLIM1, RDX, IL17RD, PSMG4, ZDHHC22, C12orf42, CCSAP, CCDC141, RORB, ADAP2, BHLHA9, NECAP1, KLHDC2, SNRPE, HUS1B, CIAPIN1, GNE, FER, ZNF419, BOD1L1, PAWR, PER3, NLRP3, USP20, CCN6, ZFYVE16, FPR2, DYNC2H1, HEMK1, PPP1R42, PPIAL4A, APC, SLC16A3, MAPKAP1, DCDC2, CEP128, NAB1, NHERF2, GRHPR, NRG4, OR2T11, RUFY3, H3C3, RAX, RIF1, BACE1, CTXN3, PNO1, TCFL5, RCSD1, CAPZB, PRR7, COL28A1, ALKBH6, SEC11A, RASGRP3, ATXN7L3B, MAMSTR, CTNNA3, MAP3K7CL, ECHDC1, ATAD2B, RNF146, CHRNA4, REG3A, ATG10, NLRC3, SNRPG, KCNK10, TSHB, SIT1, PGGT1B, PATJ, GMPS, OR2V2, SLC15A2, GAMT, LIX1L, XIRP2, DCUN1D1, SUN1, HK2, RCCD1, MAGI1, CHAF1B, GOLIM4, ACAD9, PPFIA1, F2R, PLEKHA1, NADK2, PLA2G6, RGMA, MEN1, BYSL, USP27X, DLGAP5, DDX31, KLF4, MCM2, SOX10, FCRL2, TCF3, UNG, OTUD7B, NCR3, IGFBPL1, C19orf12, HERPUD2, TMTC2, ANKRD34A, PASK, SLC35A3, LDHD, UBE2D2, BOK, FBLN2, KLK11, NOL8, SYPL1, SOX21, LCA5, CTSW, GALNT7, WNT7A, SETD7, TFF2, VTCN1, IL9R, MLF2, IDE, LGALS3, FRMD8, NIPBL, SEMA5A, ST8SIA3, MMP10, NPW, NRDE2, ZDHHC12, DHRS3, NR2C1, CSTPP1, PLXNB1, PLAGL1, AVEN, TCF25, CDK5R2, KCNK13, LRIG3, DYNLT3, RNF185, SLFNL1, HOXC12, SF3A2, ATP6V0E2, THAP9, TSPAN3, ACP3, RIC3, AEBP1, GLS2, SLC34A1, FIZ1, BIVM, CYP3A4, NLGN1, TRIM55, CTU2, NEO1, NT5C1A, HBM, CRX, ASCL1, FAM151B, AASS, PPP1R3C, ATP1A3, PSMD12, LINGO4, RNASEH2B, STXBP1, FNDC3B, FOXD2, GRHL1, NUP58, ARL5C, WDR12, ATG7, ZFC3H1, LIN7A, SLC25A38, TCTN1, AGFG2, ZEB2, PCDHB5, ROR1, PLEKHF1, OR3A2, UPF2, PHAF1, NUTM2G, POMGNT2, DYNC2I2, GIPC3, MRPS18B, RSRP1, SNX13, EBLN2, UBE2V2, IFFO2, NME7, TPR, PROCR, ZNF296, CXCR3, CARD18, PVRIG, FCMR, ADISSP, CEP192, CREB5, BCO2, KRTAP10-11, XPO6, VTI1A, ARID5B, FA2H, NAGK, DENND2C, CCDC88A, SLC1A2, FMO5, TES, RB1CC1, ZER1, LRATD2, DCTN4, FGF17, MAZ, CST7, YY1AP1, SPESP1, PPIG, FGD6, FGF22, ANXA11, PPP1R1A, AMIGO2, SIPA1L3, C1QL3, CHAC1, PAIP2B, TSR2, ZNF521, NGLY1, ORC6, C16orf54, SLC16A8, TBC1D12, NIPAL4, PLEKHG1, DCST1, UNC119B, CDK5R1, ATP8B4, HNRNPA2B1, CYB561, PABIR3, SLITRK3, MRGPRF, ZNF354B, POLK, KIR2DL5A, GNB1L, OAT, KLRB1, ALOX5AP, ST8SIA4, NUDT15, RABEPK, ZFP41, DLL3, OR4K13, GOLGB1, CCDC112, RPS27A, EGLN3, GZMA, BAZ2B, ABCD3, BAIAP2L2, SH2D1B, CYB561D1, PELP1, PBX4, TOP6BL, VGLL1, SYTL3, MRGPRG, MMP23B, VSX1, RBMS1, FCRL1, TUBGCP3, HOPX, CIMAP1D, P4HA3, ADAMTS1, ADGRG5, MAML3, CCR2, C9orf78, PLXNA1, PLA2G4A, TTC12, CYP2F1, FLT4, WNT10B, C22orf23, CCR8, CSRP3, CNOT2, ERLIN1, OGFRL1, PDPR, DRC11, SLC45A2, TMEM176A, KRTCAP2, UGT2B7, OR6B2, PRADC1, ANKRD50, FOSB, OSBPL8, GFI1, RNF175, PROKR1, PIN4, SMIM20, MAPK11, P2RY8, DOCK8, IPO7, KCNMA1, RAB29, ZNF134, ZC2HC1A, ZNF214, H3C4, CDH4, UBE2W, PDZD11, JMJD6, HDAC4, TMEM39A, TGFBR3, SMIM12, HAUS6, P2RY14, LY9, CCR7, RAB5B, OR2T3, CLIC3, HNRNPH3, TULP3, IFNA14, DRC12, SHOX2, CATSPER3, MAST4, USP8, JRKL, SH2D1A, NTN3, SLC5A4, UBASH3A, KLHL22, ATP8A2, GZMB, RBM47, CTSK, KIR2DS2, FLRT3, RUSC2, SLC47A1, WDR6, FBXO32, PRKACB, SPIB, CSTF3, HSPBP1, PPP2R2B, SLX9, ARIH2, KLF8, ATAD5, LAT, KDM7A, CHIT1, RAD50, CCDC146, PTPN1, KRT222, ALOXE3, CSH2, DYNLL2, DMXL1, TDP1, SERPINB8, RNF207, FPGS, USP12, PPP2R2C, ARHGAP28, BLNK, UCN2, SCGB1D2, FCER2, LPIN3, CCNH, FANCM, RHCG, ZNF76, LECT2, HYKK, VEGFB, SIRPD, MRPL9, HSD17B6, ANKRD40CL, GADD45G, KLK8, AKR1C4, SNTB1, ZNF117, ZNF644, NEK3, GNG7, PAX5, LRRC49, RASSF5, TCEAL2, OR7E24, SFR1, LNX1, PCP4L1, LCE3D, SNX22, PGM2, NNT, S1PR5, EMX2, PRRG4, E2F5, CTSE, DTHD1, DHRS13, RSAD1, RHOH, DPT, SPRED1, SH3RF1, CD36, SHARPIN, PAXBP1, HDIP1, FXYD5, GPR153, LCE4A, CNOT11, KALRN, CHPT1, NUFIP1, TP53I13, CKM, ATP11C, HTR2B, GPX7, CCL24, CD2, PBXIP1, SLC26A5, FAF2, CERS4, MYBPH, HMGCS1, WWTR1, TRIOBP, GPR65, TMEM171, ALPK1, CD33, CLCN5, MED30, KIAA1549L, RHD, ADCY1, RAMP1, CFL2, CHI3L2, VPS29, GTF2F2, STAP1, KLHDC8A, ACOT11, CD22, KRTAP4-3, CDC42BPA, ZSCAN31, NIPSNAP3A, SLC35D4, SELENBP1, TSHZ1, RFFL, IL15, GZMK, GPR50, P2RX5, CFAP410, ZDHHC23, GFOD1, H2BC26, FAM184A, PTS, SLC39A7, ADH1B, ATP5MGL, TMEM170A, MYH11, TBC1D17, MSTN, BCL2L1, MROH9, ZDHHC21, SLC30A4, ARHGEF3, PSPN, EVI2B, MIMS2, PDGFRB, LCN1, ATPAF1, CTAGE4, DMXL2, ENAM, RETREG2, BRCC3, ACOXL, H2AC16, SKAP2, TCP11, KCNIP3, IL22RA2, RCAN2, GPATCH2L, CCDC158, TRPM3, COL6A2, OR5AS1, GEN1, EIF2S3, POFUT4, PLAU, NEK4, DST, NOP14, TTC22, F10, CTRB2, SPINT3, RGS13, ITGAM, MDGA1, PRAG1, NSUN4, ETS1, PTPRE, TRIB2, ZNF257, OTUD4, ARL13B, GALNT3, GRIN1, ORMDL1, NOL3, ZNF443, OR2H2, SANBR, ASS1, TBX21, APMAP, OSMR, PITX1, MYH8, CDHR1, CD3G, IFT52, ATR, IL20RB, PTGES, IPMK, KIR2DL3, FAM3A, EBF2, POLR2F, FSTL3, BAIAP2L1, SIDT1, TPM3, BBS12, KLHL41, PLA2G12B, RELCH, SCN3B, TCF20, SLC1A6, DEGS2, NOS2, ANKS4B, CD247, ZNF233, WFS1, TAOK2, ATP1A4, ITSN1, GPN3, FUT9, HNRNPUL1, CIT, TEX35, HNMT, TRIM72, FCRLA, BIN1, NPHP1, CELF4, SMPD3, IRF2, ATP5IF1, KRT23, EEIG1, ATG13, SLITRK6, RPL35A, SLC27A4, FAM135A, DUS4L, CTRB1, ERV3-1, PSMB11, SOX18, SLC2A1, QSOX2, IFT88, GNA15, ITPR3, ISLR, SLC7A8, EBP, PPIP5K2, CCN2, ADAMTS7, POLH, BLM, TNFRSF11B, TECRL, HAND2, SCARA5, LACTB, KIR3DL2, DENND1B, CD8A, CDCA8, OR6S1, CEP41, STK24, LHFPL6, MAN2B2, AKR1C3, KIR2DL1, SCLT1, APBA2, CNPPD1, CGAS, CHM, METTL15, MLLT10, PIM2, BAG3, MYF5, ZC3H8, FREM3, APOBEC3D, ZNF688, CLDN19, MNDA, LRRC55, GNAL, SMIM19, CNTFR, PKDREJ, DCC, ZNF274, STARD4, RBM19, SBF1, RPL10A, BCAP31, OLR1, JARID2, SLITRK4, ASB10, ZMYND11, JAG2, CGRRF1, VPS37A, SOCS6, NEDD8, RHOF, KLF6, DDT, USP43, CERS6, ZHX2, NAP1L4, CLEC12B, ANKS1B, HSPA12A, C2CD2, EOMES, CHML, HAPLN1, SLC6A1, E2F7, BTBD8, PAQR6, QSER1, ITGA7, STEAP1B, PA2G4, ATXN10, MEAK7, POMP, PPP1R37, C1RL, SLC16A5, HID1, SH3BP1, GRIK4, NLN, TRABD2A, PRDM9, RTN3, TSPAN6, CDC6, ZNF696, BCL11B, PCBP4, ATP6V1A, TSLIG3B, FAIM2, PIK3C2B, FBXO21, CEP295, DGKG, CSF2, MMUT, ZBED11, SMC4, S1PR4, TMF1, SEL1L3, ZNF267, VPS26B, FAR1, UACA, LTC4S, PHEX, EIF3A, P2RX7, PTPRCAP, RANGRF, GYPE, OPTN, OR2J1, ACAA1, MBOAT4, PLCG1, TINAGL1, DDR1, PRPSAP1, SLC35F4, CGB2, TSPO2, TNFAIP2, VNN2, HOXB3, PGM3, FBXL14, ITGAV, GPM6A, SLC16A6, HAUS5, PPP1R35, SEC14L2, HNRNPUL2, OGFOD1, UGGT2, SUGCT, MYO1E, CACHD1, JAK2, SPRING1, AGAP2, ZNF480, PHIP, DSG4, GCSAM, USP3, FKTN, OR4C15, RNF167, C1QA, EEA1, GASK1B, NT5E, H4C2, TMEM97, TRIM3, TIMM17A, PHF1, HTR3D, FGFBP2, IL32, RNF157, AGFG1, OR10W1, NHLRC3, RNMT, PHKA2, ATPSCKMT, PDE4D, ITGA4, ZKSCAN7, TBC1D10A, MT1H, CPED1, OPRD1, NOG, HINT3, GNAT1, TIMP2, PLXDC2, CDC20B, HES6, PDCD2, LARP1B, DGKH, GLRX5, GPR19, ILDR1, SPMIP10, ERVW-1, ENTPD2, AKR7A3, SQLE, PRMT2, CARMIL2, HEATR5A, UNC45B, UCP2, MIA, OR5AR1, RLIM, ELAC1, GDF1, TFR2, TMEM167A, AK3, IL10, FKBP14, LRMDA, KLC4, COMP, LBH, BCLAF3, MYPN, SLC38A9, BTLA, IFNGR2, AFG2B, RIMS3, GPS2, CHMP7, WSB1, TPD52, CLPB, DPYD, PON2, MUC3B, CDADC1, ANO5, NCF2, HHIPL2, RPA1, CCM2L, CLCN6, VSIG10, VPS26A, CEACAM6, PLA2G4D, RNF38, AVIL, SLC25A16, TMEM109, WASHC4, AXIN2, ZFP82, ANKRD16, TP63, NR2C2AP, TAF1A, MAGOH, MORF4L2, SEC14L4, SLC13A5, CDC20, SLC38A5, ANTXR1, KRT24, CYYR1, CD96, PNPLA8, CD52, CELA2B, VEGFA, TUT1, PLXNA3, MAGEA6, ZNF408, CCR6, IKBIP, PTK2B, ENTREP1, MRPL49, GLIPR1, HRH1, POLRMT, SLFN12, PCCA, YIPF2, LARP6, CD28, DENND5B, MTFP1, GCA, STK17A, GRPEL2, ZFP1, NUDT8, OR1D2, MLLT6, ITFG1, CD79A, LCTL, ASMTL, MLLT11, SCN4B, GSPT2, EVA1A, SGPP2, ISG20, EPB41L5, NPR3, E2F3, KIR2DL4, PPP1R3F, SLX4IP, PRRT3, ZNF549, RASGRP1, FAABTP, BTBD10, ZC3HAV1, ABHD1, TNFRSF10B, PTPRK, RPA2, HS3ST1, GSTO2, MANBA, CNPY2, LEF1, AKAP6, POMGNT1, GOLGA4, ZNF37A, PRPF39, RNF187, DPF2, KLF2, METTL9, CASP4, SALL4, ECE1, CRH, ZNF550, EDEM1, FTO, BBS4, PKIG, TKTL2, KIR2DS4, TDRKH, CCDC30, ALDH5A1, PTGDS, MRE11, KLK10, NSRP1, F13B, CRHR1, NPPC, SSMEM1, C12orf57, CLTCL1, PLXNA4, KCNH4, SUMO1, S1PR1, CAPN15, ZNF518A, BSPRY, SHANK3, KRTAP21-1, RLBP1, CORO2B, NTN4, ADAM30, DNAJC6, C9orf72, SMAGP, SOX17, TMEM220, CPNE9, NFYB, ENPP2, RCBTB2, RND1, CUL5, SLTM, DDIAS, FAM111A, ASB3, EPB41, DSC1, ZNF543, UBE2Q2, PDE1B, CXCR1, AP1AR, ACVR2A, KIR3DL3, BTBD16, MRPL36, SLAMF6, HOXC11, PFKFB1, DNASE1L2, RNF25, SCEL, CHKA, FBXO47, BACH2, VPS50, GATB, SCG2, LENEP, C6orf89, PPP1R12A, LAIR2, RUNX3, CLEC7A, CFAP221, OR1A2, CD58, MTRFR, PHACTR3, RPS4Y2, REL, GORAB, ADAMTSL4, GRIPAP1, FRMPD1, SPRED3, CFAP95, TMEM207, PPP6R2, SLC9B2, AVL9, FAM81B, GLYR1, COQ10A, TNFRSF13C, GPSM3, FAM131B, IFIT1B, CARD11, ZXDB, PROX1, CA5B, NSG1, ZNF831, ISCU, NOX1, S100PBP, LRRK2, TLR2, PPP2R5C, KLF3, VCAN, C1QC, TP53TG3, KLRK1, CEP85, FABP5, FERMT2, CHRNA9, CUTA, IKZF3, HMCES, SLC9B1, CD72, HDAC8, IFT20, VN1R2, CTSF, IDH1, IQCK, SYT15, NMRAL1, LDB2, DZIP1, RAB28, NFE2L2, SPOPL, AKAP9, WDR76, FPGT, CDC50B, ZFAND2B, KRT39, LRRC20, DNAJC22, CCNJ, ENTPD5, ANXA6, IL7R, CNTLN, ANKRD33, LAMP3, SUV39H1, TTN, GDAP2, CEP290, USP17L2, TNS3, RBPJL, EBF1, TARP, KIR2DL2, BORCS7, PIP4K2A, BACE2, PHOSPHO1, RGP1, RILPL1, CRHR2, GJD3, RPLP2, HASPIN, OSBPL10, BCL2L14, NIPAL2, PRSS1, ZDBF2, ORAI2, BCL2L15, TM4SF18, SFRP4, PHF13, CAD, STAMBPL1, IL2RA, CDK5RAP3, BMI1, COQ4, SCNN1D, XKR5, KCNE2, NRP1, TLE1, NPFFR1, SLC6A9, LMNTD2, TEX13A, CYP4F11, PEBP1, TSPOAP1, ZNF358, ZNF250, SRSF7, TRNAU1AP, SMARCD1, OPRL1, KBTBD11, RHAG, PDAP1, CEBPG, COL9A2, OR4D1, MAGED1, PSMA7, METTL5, ZSWIM6, ATG16L2, TFEC, C7orf57, SF3A1, RITA1, CD5, ATP6V0A2, WIPF2, RSRC2, COL18A1, JADE3, SMARCC2, GPR18, MIF, CCDC171, RRP12, NRROS, ENGASE, ACACA, INTS3, ZBED4, STOX1, PIRT, RPS19, SLC25A40, RAB30, TONSL, ZNRF2, HMOX2, IGFBP5, EPB41L4A, CCDC107, SLC31A1, LMNB1, WDR26, UBA2, PLEKHH2, TBC1D7, GNL2, PITRM1, B3GNT7, KCNC4, ZNF638, NKG7, SPOCK2, ANKDD1A, SSBP4, YIPF6, IL2RB, EXOSC6, ZNF490, BANK1, RNF208, CCDC61, MAPRE2, LYST, CDON, KRTAP13-1, PRKCZ, ZNF280A, BCL2, GUCA2A, GCFC2, FBXO31, IER3IP1, PRKD2, USP11, ORMDL3, PTGDR2, ZNF71, SEMG2, LRRC74A, MTRF1, SOX15, CD3D, PGAP2, NIBAN3, ROCK1, ADAM18, CMKLR2, FGD4, RELT, HEPH, KIR2DS1, STPG1, CNBD1, APOF, GRB2, RRM1, NPHP4, TMEM14A, KCNIP4, SNX10, MCCC1, KRT73, TNRC6C, SGTB, ELF2, NEMF, MTF1, TCF19, OSR1, AHSP, SBSPON, CLDN17, CABP1, CYFIP2, WDFY3, PLBD1, JMJD1C, KLHDC7B, SDR42E1, FAM86B1, CASQ1, P2RY10, DAGLB, ALPK3, MANEA, CEP162, MCTS1, PYHIN1, PLB1, HOXA7, CYFIP1, OSBP2, MBOAT1, XAGE5, CNPY4, CXXC4, ID3, RAB12, ZNF596, RETREG3, PMEPA1, MED6, BTNL9, TMEM45B, NAT9, GP2, FABP3, OR1L1, QTRT1, PKP3, TMEM42, CPSF1, CXCR5, HPS6, TRIM68, KIF13A, C1orf53, PCLO, ADIPOR2, LIG1, ARHGAP23, ZNF81, AHDC1, TTC9, PSMA2, CATSPERE, BOLA3, PIGQ, PIGU, TAS2R42, PARPBP, CLRN3, SALL1, CELF6, NABP2, S100Z, SLC16A12, TSPAN5, LCK, UBE2C, UGT2B15, STAT4, BEX4, ARMCX2, TXNRD1, L3MBTL4, CD7, FEM1A, TAS2R50, NCR1, GHR, KCNA1, ORAI1, AFF2, MGST1, ZSWIM5, KCNA6, TFDP2, EVC2, PPP1R14A, SCPEP1, CDS1, NBEAL1, CD24, METTL22, OR56B1, LRP4, TET2, RAB11FIP3, ABCB4, WFDC2, GPR161, CD82, ANKRD52, TMEM121, TBC1D2, FARP1, BCR, EVPL, RASGEF1A, H2BC3, SSB, THAP11, SLC4A1, TFAP2B, C19orf25, KCTD16, GZMM, THOC2, TLE5, KIAA1671, TOP1, SYCP2, HCN3, VAT1, ASB12, PRKCQ, CCDC85B, CTDSP2, PTCHD1, MRGPRD, TANK, PIDD1, ZNF557, ARHGEF10L, SLC38A1, LRRC56, S100B, ZDHHC18, P2RX1, PPARGC1B, TTF2, LRRC8E, WFDC10B, SMURF1, TELO2, SUN2, CRYBG3, CFAP36, NANP, CST8, PPP1R13L, MICAL3, AGO3, GNLY, ZNF256, ANKLE1, HMGB2, SFT2D1, ANOS1, RNF217, NANOS1, PORCN, PRKCH, GDF5, MIS18BP1, PIGA, HGD, OR2T6, LYZ, PARVA, RBPJ, EDN3, POLG2, RAB3B, HYDIN, ZNF69, SIL1, AGPS, ACSM2A, C1QL1, SLC22A15, PPP1R16B, PPP2R3A, A1BG, PVALB, TRPC5, LRRC8A, PERP, RTN4RL2, VPREB3, PIK3C2A, EYS, PHF20L1, DCHS1, IPO4, HIP1R, PLD1, UPF3B, CARD16, DHX29, NABP1, RRAGD, DEFB124, LIM2, KIR3DS1, COX7A1, DEXI, GATAD2B, MUCL3, PRAP1

Column: srep29046-s8.xls-GSEA506Genes-Unnamed_1
Caption: Supplementary Table S7
Genes (422): TMEM176A, BCL11B, IL7R, SIT1, PLA2G4A, FCRL2, SNX10, NAIP, OSBPL10, CFL2, SLITRK4, ADGRB3, PRF1, DTHD1, OR2J1, IFIT1B, ATAD2B, PTS, RB1CC1, SAMSN1, PRKCQ, PHIP, NCR3, PVRIG, NIBAN3, EEIG1, TMEM106C, SLC7A8, CST7, SEL1L3, PRSS23, ZDHHC21, PYHIN1, SPOCK2, CD22, PLEKHG1, CD52, SAMD3, RBM47, CD36, KIR2DL1, SPON2, RHOH, PNPLA8, FAR1, ENPP2, CDK5RAP3, CEP295, CD7, LYST, RASGRP3, IL2RA, STAT4, SLC16A6, RAB39B, ADAMTS1, ARL5B, LBH, TBC1D7, SLC25A38, E2F5, PAX5, ZFYVE16, BACH2, CARD16, GPN3, AKAP9, NT5E, ECHDC1, DHRS3, CCNH, GZMK, TMEM176B, OPTN, PRKACB, ITPR3, MYOF, LAT, NABP1, IL32, IL2RB, CLEC12B, MDGA1, ZNF644, KIR2DL3, STARD4, MYO1E, RILPL1, FPGT, ZNF518A, NFATC2, P2RY8, ERV3-1, FHIT, BOD1L1, UBASH3A, CHML, GZMB, TSPAN5, KLF6, LYPD2, CD6, HDAC9, HGD, KIR2DS4, TAS2R14, PLEKHF1, TCF7, CDC42BPA, BCLAF3, GFOD1, ANO5, RRP12, HRH2, CHD1, SORT1, GNLY, H3C4, BHLHA9, PAIP2B, KDM7A, VNN2, PDPR, SPIB, STAP1, METTL15, ZEB2, RHD, KRT23, BIN1, PLEKHA1, FGD6, IFITM1, NBEAL1, CGAS, OSBPL8, PDZD4, OTUD7B, ATG10, FAM135A, SH2D1B, SLC4A1, NEO1, PIK3C2B, ZNF326, ZNF638, PATJ, FBXO32, SLC2A1, GCSAM, LRMDA, ID3, MS4A1, CD2, P2RX1, CTSK, KIR3DL1, CD200, P2RX7, C12orf57, CXCR1, ANKRD26, RASGRP1, LY9, FCGR2B, SLC44A2, GPR18, WDFY3, KLRK1, CCDC112, PRKCH, EOMES, CD96, KIR2DS1, TFDP2, LACC1, RHOF, TET2, RAB12, BANK1, LIN7A, SIRPD, BLNK, NKG7, ZAP70, ADGRD1, XAGE5, ZFC3H1, LCN2, IKZF3, ST3GAL6, DDX43, CCL28, C1QA, CREB5, SLFN12, IL10, DST, PGGT1B, MCTP1, FCER2, ABLIM1, SYCP2, TCERG1, EEA1, GPM6A, TLR2, P2RX5, ZDBF2, C1QC, FCRLA, SLC22A15, ZNF267, ADAM9, TRABD2A, H4C3, SREK1, GEN1, CXCR5, MANEA, AGAP2, ROCK1, CUL5, CD3G, CEP290, DOCK4, KLF4, SPRED1, ZNF443, APBA2, IFFO2, DMXL2, FCRL3, GPX7, NIPAL2, CD8A, STK17A, UACA, SIDT1, TTC9, IL2RG, SH2D2A, LACTB, TIGIT, ACP3, HNMT, CCDC88A, ZFY, PCED1B, ABCB4, CYP3A4, STAMBPL1, CHKA, KIR3DL3, ZNF831, KIR2DL4, OLR1, FCRL6, HNRNPH3, ACVR2A, FAM117A, APC, SKAP1, NOD2, EPHX2, ITK, USP17L2, BAZ2B, PBXIP1, KLRB1, FCRL1, TFEC, RNF217, PIK3C2A, SLC35A3, P2RY10, KIR2DL2, CD79A, F2R, GASK1B, KIR2DS2, CNTLN, PLCG1, RAD50, NIPSNAP3A, TLE1, JAK2, TMF1, TBX21, NCR1, CD19, TMTC2, CTSW, VEGFA, SLC15A2, ZNF37A, AKR1C3, NLRP3, SLC35G3, DDX21, TNS3, S1PR1, SKIL, S1PR5, VN1R2, FGD4, ERBB2, MGST1, SYTL3, PDGFRB, RELCH, MIS18BP1, OR6B2, LAX1, RPS4Y2, CLEC7A, PPIG, EBLN2, CEP152, DCBLD1, WASHC4, ZNF354B, CPNE8, CD5, PPP2R2B, CNR2, GOLGB1, LRRK2, GALNT3, KCNMA1, BTLA, CCR8, PTGDS, BLK, KIR3DL2, ZNF257, PTPRCAP, ARID5B, FCMR, DPYD, DIAPH2, FER, CARD11, RIF1, EPB41L4A, CEL, MLLT11, WSB1, CD247, CEP83, SRFBP1, ANKRD50, TGFBR3, PIM2, ADGRG1, ALOX5AP, CPED1, NSRP1, FPR2, BCL2, ETS1, CD3D, IFT88, KIR3DS1, RSRP1, TPD52, CD24, PLXDC2, PVALB, SLAMF6, RUFY3, ESF1, TNRC6C, RAB30, FAM151B, S100Z, FOSB, ZNF117, MAP4K3, IL15, VCAN, ANKDD1A, CYFIP2, CCR7, TRIB2, FGFBP2, TMEM156, SYT15, C9orf72, RNF157, PIGA, ATP8B4, TCL1A, P2RY14, LCK, LEF1, ZNF69, PPP1R16B, CEACAM6, LAIR2, GZMH, SCLT1, S100B, SH2D1A, NRP1, ZC2HC1A, TPR, CLIC3, ADAP2, SLC38A1, UGGT2, IDH1, TARP, HK2, ALPK1, CHI3L2, CD28, CARMIL2, CRYBG3, CYP4Z1, NSG1, GZMA
